Paper: PMC9903700 (part 2 of 4)
Source: Rummagene, which extracts columns of genes from supplementary tables. Genes are given as human symbols even where the study used another organism, and not in the table's order.

Column: mmc6.xlsx-RPC5-Gene
Genes (199): AANAT ACKR3 ADA2 ALKBH4 AMBN ANAPC1 ANKRD13B ANXA5 AP2A2 ARHGEF3 ARL17B ASB13 ASGR1 ATF3 ATG9B ATP5ME BACH2 BMPR1A BRINP1 CABLES2 CACHD1 CACNB1 CALY CCDC8 CCZ1 CCZ1B CD163L1 CD59 CDH13 CDH23 CDK5R1 CEP19 CFAP95 CHD2 CLTCL1 CNOT6L CP CPT1A CRHR1 CRMP1 DEPDC7 DHDH DLK2 DMRTA1 DNAJA1 DNAJC15 DVL3 EGFL7 EGLN3 EIF3A EIF5A ELN ELP5 ESR2 EXOSC6 EYA3 FAM131C FAM184B FAM234B FBLN2 FBXW5 FN3K G3BP2 GATM GLCE GPR108 GPS2 GSTM3 H1-0 H3-3B HBS1L HCRT HDGFL3 HELB HLA-C HLA-DMA HLA-DRB1 HSD17B12 HSPA1A ID2 IFI44 IGSF10 KANK3 KATNBL1 KLHL32 KNOP1 KYAT3 LAMB1 LASP1NB LIAT1 LLGL1 LRTM1 MC1R MDM4 MEIG1 METTL16 MGLL MGST3 MIDEAS MIX23 MPHOSPH9 MPP3 MPP4 MRPL14 MRPL40 MRPL43 MRPS11 MSANTD2 NAPRT NBPF3 NCBP3 NCK1 NEURL4 NME2 NMRAL1 NPIPB2 NT5C3B NT5M P4HA3 PACRGL PARVB PDZD8 PGS1 PHF5A PHYH PLA2G6 PLIN5 PLXNA2 PNRC2 POU4F2 PPAT PPIL3 PYCR1 QDPR RAB23 RAD51D RALGPS1 RBFOX3 RBIS REEP3 RNF168 RPS10 RPS18 RPS26 RPUSD4 RRP7A RTCB SCPEP1 SCRN2 SHROOM3 SLBP SLC13A4 SLC25A1 SMDT1 SMIM20 SNAI2 SNAPC5 SOCS3 SOD3 SPHK1 SPOP SRR SRSF10 STX3 SULF2 SURF1 SYNC SYNJ2 SYT13 TAF6L TANGO2 TIMM10 TLK1 TMED8 TMEM165 TMEM38B TMEM9 TMOD2 TRAF4 TSTD1 TTC32 TUBGCP4 UBA6 UQCC3 VAV2 VCF1 VCL VPS39 WDR18 XRRA1 ZC3H4 ZFAND2A ZNF350 ZNF443 ZNF587 ZNF593 ZNF880 ZP3 ZSWIM7

Column: mmc6.xlsx-RPC5-GeneName
Genes (204): AANAT ACKR3 ADA2 ALKBH4 AMBN ANAPC1 ANKRD13B ANXA5 AP2A2 ARHGAP23 ARHGEF3 ARL17B ASB13 ASGR1 ATF3 ATG9B ATP5ME BACH2 BMPR1A BRINP1 CABLES2 CACHD1 CACNB1 CALY CCDC8 CCZ1 CCZ1B CD163L1 CD59 CDH13 CDH23 CDK5R1 CEP19 CFAP95 CHD2 CLTCL1 CNOT6L CP CPT1A CRHR1 CRMP1 DEPDC7 DHDH DLK2 DMRTA1 DNAJA1 DNAJC15 DUSP14 DVL3 EGFL7 EGLN3 EIF3A EIF5A ELN ELP5 ESR2 EXOSC6 EYA3 FAM131C FAM184B FAM234B FBLN2 FBXW5 FN3K G3BP2 GATM GLCE GPR108 GPS2 GSTM3 GSTT1 H1-0 H3-3B HBS1L HCRT HDGFL3 HELB HLA-C HLA-DMA HLA-DRB1 HSD17B12 HSPA1A ID2 IFI44 IGSF10 KANK3 KATNBL1 KLHL32 KNOP1 KYAT3 LAMB1 LASP1NB LIAT1 LLGL1 LRTM1 MC1R MDM4 MEIG1 METTL16 MGLL MGST3 MIDEAS MIX23 MPHOSPH9 MPP3 MPP4 MRPL14 MRPL40 MRPL43 MRPS11 MSANTD2 NAPRT NBPF15 NBPF3 NCBP3 NCK1 NEURL4 NME1-NME2 NMRAL1 NT5C3B NT5M P4HA3 PACRGL PARVB PDZD8 PGS1 PHF5A PHYH PLA2G6 PLIN5 PLXNA2 PNRC2 POU4F2 PPAT PPIL3 PYCR1 QDPR RAB23 RAD51D RALGPS1 RBFOX3 RBIS RCC1L REEP3 RNF168 RPS10 RPS18 RPS26 RPUSD4 RRP7A RTCB SCPEP1 SCRN2 SHROOM3 SLBP SLC13A4 SLC25A1 SMDT1 SMIM20 SNAI2 SNAPC5 SOCS3 SOD3 SPHK1 SPOP SRR SRSF10 STX3 SULF2 SURF1 SYNC SYNJ2 SYT13 TAF6L TANGO2 TIMM10 TLK1 TMED8 TMEM165 TMEM38B TMEM9 TMOD2 TRAF4 TSTD1 TTC32 TUBGCP4 UBA6 UQCC3 VAV2 VCF1 VCL VPS39 WDR18 XRRA1 ZC3H4 ZFAND2A ZNF350 ZNF443 ZNF587 ZNF593 ZNF880 ZNHIT3 ZP3 ZSWIM7

Column: mmc6.xlsx-RPC6-Gene
Genes (89): ABCG4 ABHD13 ADA2 ALYREF ANKRD42 AOPEP ARFGAP3 ATP1A2 ATP5ME C4orf46 CCDC57 CEP112 CNOT6L DBF4B DBT DCHS2 DCLRE1C DEPDC5 DLGAP3 DNAH2 DNAJA1 DYNLL2 EIF5A ESR2 FAM184B FAM241A FGF11 FRMD8 GABRG1 GALR2 GPSM3 GTF2H4 H1-4 HASPIN HGFAC HHIP HLA-A HLA-C HLA-DMA HLA-DQB1 HTT IFT20 KRABD2 LIAS LIAT1 LMTK1 MAPT MTUS2 MYBBP1A MYH3 NBPF3 NIPSNAP3B NMT1 OMG PBX2 PHETA1 PITPNA PITPNC1 PKP2 PRDM1 RARG REXO4 RILP RNF157 RPH3AL RPS26 RTN4R SIRT6 SLC16A4 SLC25A1 SLC25A35 SMDT1 SOCS3 SOD3 SRSF10 STEAP1 TAPT1 TBC1D16 TBC1D9 TIMM10 TMEFF1 TMEM100 TRIM61 TRIM68 TSTD1 UBA6 WDR19 ZNF141 ZNF76

Column: mmc6.xlsx-RPC6-GeneName
Genes (93): ABCG4 ABHD13 ADA2 ALYREF ANKRD42 AOPEP ARFGAP3 ATP1A2 ATP5ME C4orf46 CCDC57 CEP112 CNOT6L DBF4B DBT DCHS2 DCLRE1C DEPDC5 DLGAP3 DNAH2 DNAJA1 DYNLL2 EIF5A ESR2 FAM184B FAM241A FGF11 FRMD8 GABRG1 GALR2 GPSM3 GSTT1 GTF2H4 H1-4 HASPIN HGFAC HHIP HLA-A HLA-C HLA-DMA HLA-DQB1 HTT IFT20 KRABD2 LCOR LIAS LIAT1 LMTK1 MAPT MTUS2 MYBBP1A MYH3 NBPF3 NIPSNAP3B NMT1 OMG PBX2 PHETA1 PITPNA PITPNC1 PKP2 PRDM1 RARG REXO4 RILP RNF157 RPH3AL RPS26 RTN4R SIRT6 SLC16A4 SLC25A1 SLC25A35 SMDT1 SOCS3 SOD3 SRCIN1 SRSF10 STEAP1 TAPT1 TBC1D16 TBC1D9 TIMM10 TMEFF1 TMEM100 TRIM61 TRIM68 TSTD1 UBA6 WDR19 ZNF141 ZNF280B ZNF76

Column: mmc6.xlsx-RPC7-Gene
Genes (71): ADAMTS1 AGTPBP1 ANKRD10 APOBEC3A ARVCF BGLAP BOD1L1 C22orf31 CEP135 CFAP107 CFAP54 CLDN5 CPA4 DDIT4L DNAJA1 EGFL8 FAM184B FAM47E FOXM1 FRAS1 GADD45B GAL3ST1 GALNT9 GLI3 GLIS3 HAPLN2 HIRA HS3ST1 INPP5E KCNJ9 KCTD4 KLHL5 KLRG1 KMT2B LCN2 LEPR LNX1 LRMDA MBNL2 MDC1 MYO15A NCBP1 NETO1 PAQR7 PLA2G3 POLH PRAP1 RAB36 RBM19 RPS18 RPS26 RWDD2B RXRG SGSM1 SHC3 SLC25A1 SLC31A2 SMDT1 SOX10 SOX30 SPARCL1 SPIB SPSB2 TFAP2D TMTC4 TOM1 TRMO TTC16 VANGL1 VTCN1 WDFY3

Column: mmc6.xlsx-RPC7-GeneName
Genes (72): ADAMTS1 AGTPBP1 ANKRD10 APOBEC3A ARVCF BGLAP BOD1L1 C22orf31 CEP135 CFAP107 CFAP54 CLDN5 CPA4 DDIT4L DNAJA1 EGFL8 FAM184B FAM47E FOXM1 FRAS1 GADD45B GAL3ST1 GALNT9 GLI3 GLIS3 GSTT1 HAPLN2 HIRA HS3ST1 INPP5E KCNJ9 KCTD4 KLHL5 KLRG1 KMT2B LCN2 LEPR LNX1 LRMDA MBNL2 MDC1 MYO15A NCBP1 NETO1 PAQR7 PLA2G3 POLH PRAP1 RAB36 RBM19 RPS18 RPS26 RWDD2B RXRG SGSM1 SHC3 SLC25A1 SLC31A2 SMDT1 SOX10 SOX30 SPARCL1 SPIB SPSB2 TFAP2D TMTC4 TOM1 TRMO TTC16 VANGL1 VTCN1 WDFY3

Column: mmc6.xlsx-RPC8-Gene
Genes (166): ABCA5 ACBD7 ACOX1 AGR3 ALDH1A1 AMOTL1 ANKRD55 AOC2 APCS ASB16 ATXN7L3 BCL2L10 C17orf58 C17orf67 C9orf50 CA10 CAMTA2 CDC25B CDC50B CDR2L CDRT4 CEL CHRNA10 CHSY1 CNTN5 COX11 CPSF7 CRACD CTSS CXCL16 DAPK2 DCAF4L1 DHX58 DLX3 DNAJA1 DOCK2 DPF3 EHBP1L1 EIF5A ELP5 ENG ETS1 FAM184B FAM20A FAM3B FBN1 FLCN FSCN2 GABRA5 GALNT14 GLT1D1 GLT6D1 GNGT2 GP1BA GPR171 GTPBP1 H2AC25 HASPIN HFM1 HIC1 HLA-DMA HOXA13 HOXA7 HOXB2 HOXB9 HS3ST3B1 IGSF5 IL15 IL31RA IRX4 JUP KANK4 KCNH4 KIAA0040 KICS2 KIF26B KRT23 KRTAP2-3 LDHC LGALS9 LLGL2 LTN1 MIEF2 MINDY2 MMP3 MTBP MXD3 MYADML2 NFX1 NKX6-1 P2RX5 PATL2 PCDHB15 PCNX2 PEX26 PGA3 PILRA PIM3 PLXDC1 PPIL3 PPP1R27 PPP1R9B PRAC1 PTPN22 QRICH2 RALGDS RBP2 RBPJ RCVRN RFX7 RHBDF2 RILP RNF185 RPS19BP1 RPS26 RSBN1 SAP30L SARDH SCARF1 SCNN1G SEL1L3 SELENOO SENP6 SERPINF2 SGCA SGSM2 SHISA6 SLC13A5 SLC25A10 SLC25A19 SLC35G6 SLC38A10 SLC38A12 SLC5A10 SLC6A5 SLFNL1 SMYD4 SPDEF SPNS2 SYT14 TCERG1L TEX46 THBS4 TIMM10 TLCD2 TMEM235 TMEM38B TMEM74B TMEM98 TNFAIP8 TNK1 TRABD2A TRPV3 TVP23C-CDRT4 TXNDC17 UBL4B UGT2B11 VIPR1 VLDLR WDR81 WNT2 XAF1 YWHAE ZNF18 ZNF578 ZSCAN29

Column: mmc6.xlsx-RPC8-GeneName
Genes (170): ABCA5 ACBD7 ACOX1 AGR3 ALDH1A1 AMOTL1 ANKRD55 AOC2 APCS ASB16 ATXN7L3 BCL2L10 C17orf58 C17orf67 C9orf50 CA10 CAMTA2 CCL15 CCL5 CDC25B CDC50B CDR2L CDRT4 CEL CHRNA10 CHSY1 CNTN5 COX11 CPSF7 CRACD CTSS CXCL16 DAPK2 DCAF4L1 DHX58 DLX3 DNAJA1 DOCK2 DPF3 EHBP1L1 EIF5A ELP5 ENG ETS1 FAM184B FAM20A FAM3B FBN1 FLCN FSCN2 GABRA5 GALNT14 GLT1D1 GLT6D1 GNGT2 GP1BA GPR171 GSTT1 GTPBP1 H2AC25 HASPIN HFM1 HIC1 HLA-DMA HNF1B HOXA13 HOXA7 HOXB2 HOXB9 HS3ST3B1 IGSF5 IL15 IL31RA IRX4 JUP KANK4 KCNH4 KIAA0040 KICS2 KIF26B KRT23 KRTAP2-3 LDHC LGALS9 LLGL2 LTN1 MIEF2 MINDY2 MMP3 MTBP MXD3 MYADML2 NATD1 NFX1 NKX6-1 P2RX5 PATL2 PCDHB15 PCNX2 PEX26 PGA3 PILRA PIM3 PLXDC1 PPIL3 PPP1R27 PPP1R9B PRAC1 PTPN22 QRICH2 RALGDS RBP2 RBPJ RCVRN RFX7 RHBDF2 RILP RNF185 RPS19BP1 RPS26 RSBN1 SAP30L SARDH SCARF1 SCNN1G SEL1L3 SELENOO SENP6 SERPINF2 SGCA SGSM2 SHISA6 SLC13A5 SLC25A19 SLC35G6 SLC38A10 SLC38A12 SLC5A10 SLC6A5 SLFNL1 SMYD4 SPDEF SPNS2 SYT14 TCERG1L TEX46 THBS4 TIMM10 TLCD2 TMEM235 TMEM38B TMEM74B TMEM98 TNFAIP8 TNK1 TRABD2A TRPV3 TVP23C-CDRT4 TXNDC17 UBL4B UGT2B11 VIPR1 VLDLR WDR81 WNT2 XAF1 YWHAE ZNF18 ZNF578 ZSCAN29

Column: mmc6.xlsx-RPC9-Gene
Genes (79): ACADVL ACSM2A ADA2 ADAMTS20 AFAP1 APBB2 ASPNAT BCR BMP3 C9orf153 CCDC57 CDKN2AIP CFAP97 CLDN7 CLUH CNOT6L COL15A1 CXCL11 CYP17A1 CYP2U1 DNAJA1 EIF5A ESRRB FAM184B FAM227A FANCM FBXL14 FICD FLT4 FN3K HDHD3 KLHL10 KLK1 KRT15 KRT17 KRT19 KRT23 KRT31 KRT34 KRT9 LIN54 MAFG MAP3K1 MDP1 MOV10L1 NPTX1 PAPPA PAPPA2 PDZD8 PHB1 PI4K2B PIP4K2A PRELID3B PRKCA PRR22 PTGER2 QNG1 RPS26 SEZ6L SMDT1 SMG6 SPON2 SPRY1 SSPN SYK SYNE4 TBPL2 TBX3 TMEM102 TMEM38B TVP23C-CDRT4 U2AF1L4 UBOX5 VAV2 WDR97 WWC2 YTHDF1 ZFP41 ZNF235

Column: mmc6.xlsx-RPC9-GeneName
Genes (80): ACADVL ACSM2A ADA2 ADAMTS20 AFAP1 APBB2 ASPNAT BCR BMP3 C9orf153 CCDC57 CDKN2AIP CFAP97 CLDN7 CLUH CNOT6L COL15A1 CXCL11 CYP17A1 CYP2U1 DNAJA1 EIF5A ESRRB FAM184B FAM227A FANCM FBXL14 FICD FLT4 FN3K GSTT1 HDHD3 KLHL10 KLK1 KRT15 KRT17 KRT19 KRT23 KRT31 KRT34 KRT9 LIN54 MAFG MAP3K1 MDP1 MOV10L1 NPTX1 PAPPA PAPPA2 PDZD8 PHB1 PI4K2B PIP4K2A PRELID3B PRKCA PRR22 PTGER2 QNG1 RPS26 SEZ6L SMDT1 SMG6 SPON2 SPRY1 SSPN SYK SYNE4 TBPL2 TBX3 TMEM102 TMEM38B TVP23C-CDRT4 U2AF1L4 UBOX5 VAV2 WDR97 WWC2 YTHDF1 ZFP41 ZNF235

Column: mmc6.xlsx-RPC10-Gene
Genes (162): ABCA9 ABHD10 ABR ACKR3 ACR AIPL1 ASB1 ATF7-NPFF ATP2A3 ATP2C2 ATP6V0C BDH2 C20orf141 C22orf15 CABCOCO1 CACNA1I CCZ1B CD1D CD300LG CD7 CEP131 CEP295NL CHAD CHRD CHRNA9 COL9A3 CRELD2 CTC1 CTNNBIP1 DAZAP2 DCUN1D3 DHX58 DLC1 DNASE2B DRC3 EIF5A ENGASE EREG ERFE FAM171A2 FAM184B FAS FEZ2 FGD6 FKBP6 FRS2 FXR2 FZD10 GABRA4 GCGR GFOD2 GLIPR2 GLT1D1 GP1BA GPR171 GPR39 HAND2 HOXB3 HOXB4 HRH3 IFITM2 IFITM3 IGLL1 KCNJ2 KCNK15 KIF1C KLRF1 KRT16 KRT222 KRT33B LCNL1 LDB2 LLGL2 LMTK2 MANSC1 MAP1LC3C MINK1 MOV10L1 MYEOV MYO15B MYO1H NAGA NALCN NCK2 NDEL1 NFYB NIPAL1 NPY5R NR2C2 NTN1 NXPH3 OAS1 OTOP2 PCSK7 PLSCR3 PNPLA3 POLR1D PPM1H PPP1R9B PPP2R2C PRKN PRPF8 PTPRQ RAB37 RAB5C RASGRP3 RASSF2 RBFOX3 RELL1 RHBDD1 RHOH RIMBP3C RIMS4 RPRM RPS26 RUBCNL RWDD3 SCN8A SEPTIN9 SLC25A1 SLC35G6 SLC4A11 SMDT1 SMTNL2 SMYD4 SNPH SNX11 SOCS3 SP6 SPDYA STON1-GTF2A1L STX18 SYNGR3 TBC1D10C TCF15 TEC TEK TIMM10 TMEM11 TMEM132E TMEM38B TMEM9 TNK1 TPCN1 TRARG1 TRIM38 TRIM61 TRMT44 TSPAN2 TSPOAP1 TTLL9 UBB USP18 VWA8 WNT8B XYLT2 ZBTB4 ZBTB46 ZNF484 ZNF512B ZSWIM1 ZSWIM7

Column: mmc6.xlsx-RPC10-GeneName
Genes (162): ABCA9 ABHD10 ABR ACKR3 ACR AIPL1 ASB1 ATP2A3 ATP2C2 ATP6V0C BDH2 C17orf78 C20orf141 C22orf15 CABCOCO1 CACNA1I CCL18 CCL4 CCZ1B CD1D CD300LG CD7 CHAD CHRD CHRNA9 COL9A3 CRELD2 CTC1 CTNNBIP1 DAZAP2 DCUN1D3 DHX58 DLC1 DNASE2B DRC3 EIF5A ENGASE EREG ERFE FAM171A2 FAM184B FAS FEZ2 FGD6 FKBP6 FRS2 FXR2 FZD10 GABRA4 GCGR GFOD2 GLIPR2 GLT1D1 GP1BA GPR171 GPR39 GSTT1 HAND2 HOXB3 HOXB4 HRH3 HSPB9 IFITM2 IFITM3 IGLL1 KCNJ2 KCNK15 KIF1C KLRF1 KRT16 KRT33B LCNL1 LDB2 LLGL2 LMTK2 MANSC1 MAP1LC3C MINK1 MOV10L1 MYEOV MYO15B MYO1H NAGA NALCN NCBP3 NCK2 NDEL1 NFYB NIPAL1 NPY5R NR2C2 NTN1 NXPH3 OAS1 OTOP2 PCSK7 PNPLA3 POLR1D PPM1H PPP1R9B PPP2R2C PRKN PRPF8 PTPRQ RAB37 RAB5C RASGRP3 RASSF2 RBFOX3 RELL1 RHBDD1 RHOH RIMBP3C RIMS4 RPRM RPS26 RUBCNL RWDD3 SCN8A SLC25A1 SLC35G6 SLC4A11 SMDT1 SMTNL2 SMYD4 SNPH SNX11 SOCS3 SP6 SPDYA STON1-GTF2A1L STX18 SYNGR3 TBC1D10C TCF15 TEC TEK TIMM10 TMEM11 TMEM132E TMEM38B TMEM9 TNK1 TPCN1 TRARG1 TRIM38 TRIM61 TRMT44 TSPAN2 TSPOAP1 TTLL9 UBB USP18 VWA8 WNT8B XYLT2 ZBTB4 ZBTB46 ZNF484 ZNF512B ZSWIM1 ZSWIM7

Column: mmc6.xlsx-RPC11-Gene
Genes (133): ABCA8 ACADSB ACSL5 AFAP1 AIPL1 AKR1E2 ALOX12B ANKFN1 ANKRD1 APOA1 APOH ARAP2 ARHGAP27 ARHGEF5 ASB16 ASTN2 ATAD3B ATP10D ATXN1 BANK1 BEND7 C17orf107 C17orf67 C1orf115 CAMKK1 CARD14 CCDC182 CCL2 CCR7 CFAP97D1 CFHR5 CLEC4C COG1 COL1A1 CUZD1 CYSRT1 DDTL DNAH10 DNAI2 DNAI7 DNAJA1 DRD5 EIF5A ENDOV ETV7 FAM184B FAM90A26 FBXW8 FGF5 GCAT GJB2 GJD4 GRTP1 GUCY2D HKDC1 HLA-DRB1 HMX2 HOXB3 HPSE HSPA1L IFT88 KCNC2 KCNH4 KCNJ2 KCNQ5 KCNV2 KCTD4 KRT16 LGR5 LIAT1 LRRC37A LRRC37B MBTD1 MGAT4D MILR1 MMRN2 MPST MSANTD1 MYLK4 NAT16 NEFH NPLOC4 NPR2 NPTX1 ORM1 PGAP3 PHYH PI16 PLEKHM1 PLIN2 POU5F1 PPP1R27 PPP2R2C PRDM12 RAB11FIP4 RAB40B REEP6 RPL23 RPS10 RPS26 RUBCNL SCN2B SCPEP1 SCUBE1 SELENOO SLC1A1 SMDT1 SMIM5 SMOC2 SMYD4 SOCS3 SPACA3 SPATA22 STAC2 STYK1 TADA2B TBC1D26 TECRL TEX14 THBD TMEM38B TMEM88 TRARG1 TREM1 TRIM61 TRPV3 UBE2Z UCMA ULBP1 UPK3A VPS9D1 ZNF284 ZNF70

Column: mmc6.xlsx-RPC11-GeneName
Genes (139): ABCA8 ACADSB ACSL5 AFAP1 AIPL1 AKR1E2 ALOX12B ANKFN1 ANKRD1 APOA1 APOH ARAP2 ARHGAP27 ARHGEF5 ASB16 ASTN2 ATAD3B ATP10D ATXN1 BANK1 BEND7 C17orf107 C17orf67 C1orf115 CAMKK1 CARD14 CCDC182 CCL2 CCR7 CFAP97D1 CFHR5 CLEC4C COG1 COL1A1 CUZD1 CYSRT1 DDTL DNAH10 DNAI2 DNAI7 DNAJA1 DRD5 DRICH1 EIF5A ENDOV ETV7 FAM184B FAM90A26 FBXW8 FGF5 GAS2L2 GCAT GJB2 GJD4 GRTP1 GSTT1 GUCY2D H3C1 HKDC1 HLA-DRB1 HMX2 HNF1B HOXB3 HPSE HSPA1L IFT88 KCNC2 KCNH4 KCNJ2 KCNQ5 KCNV2 KCTD4 KRT16 LGR5 LIAT1 LRRC37A LRRC37B MBTD1 MILR1 MMRN2 MPST MSANTD1 MYLK4 NAT16 NEFH NPLOC4 NPR2 NPTX1 ORM1 PGAP3 PHYH PI16 PIK3R6 PIP4K2B PLEKHM1 PLIN2 POU5F1 PPP1R27 PPP2R2C PRDM12 RAB11FIP4 RAB40B REEP6 RPL23 RPS10 RPS26 RUBCNL SCN2B SCPEP1 SCUBE1 SELENOO SLC1A1 SMDT1 SMIM5 SMOC2 SMYD4 SOCS3 SPACA3 SPATA22 STAC2 STYK1 TADA2B TBC1D26 TECRL TEX14 THBD TMEM38B TMEM88 TRARG1 TREM1 TRIM61 TRPV3 UBE2Z UCMA ULBP1 UPK3A VPS9D1 ZNF284 ZNF70

Column: mmc6.xlsx-RPC12-Gene
Genes (136): ABCA8 ACOX3 ADAMTSL1 ADORA1 AOC2 APOBEC3F ARHGEF15 ART3 ASGR2 ASIC2 ASPSCR1 ATP10A AURKB BCL2L10 CA10 CAMKK1 CARNMT1 CCT6B CCZ1 CD1D CD300A CD7 CEL CEP295NL CHD3 CHRNE CLIC4 CNOT6L CPLX4 CXXC4 DHCR24 DHRS7C DNAJA1 DRICH1 DSCAM DVL2 DYNLL2 EEPD1 EFNB3 EHD4 EIF5A FAM184B FANCC FBXL14 FGF20 FOXL1 FSTL5 GBGT1 GLIS3 GOLGA6L2 GP1BA GPR171 GUCY2D HAMP HAP1 HIC1 HOXB4 HTR1D IFI30 IRAG1 JMJD6 KCNJ2 KIF7 KLHL11 KRT23 KRT40 LGALS4 LLGL2 LMX1A LPO NBR1 NEK1 NLE1 NOTUM NPIPB2 NPY5R NR3C2 OMG PAQR5 PI4KA PIGO PIK3R5 PLA2G4A PLEKHH3 PRRX1 PYY RAP1GAP2 RASD2 RNF167 RPS26 SCIMP SECTM1 SERPINF1 SGSH SLAIN2 SLC24A2 SLC25A1 SLC39A11 SLC47A1 SLC71A2 SPACA3 SPAG1 ST6GALNAC2 ST6GALNAC3 TAMALIN TBC1D2B TBX2 TEX14 TIGD5 TIMM10 TLCD3A TLL1 TMEM220 TMEM256 TMEM38B TMEM92 TMPPE TMPRSS3 TNFSF12 TRARG1 TRIM61 TSPAN11 TSPEAR TSPOAP1 TSR1 TSTD1 USP43 VN1R2 WBP2NL WNK4 WNT4 XYLT2 ZFYVE19 ZNF490 ZNF787 ZSWIM7

Column: mmc6.xlsx-RPC12-GeneName
Genes (143): ABCA8 ACACA ACOX3 ADAMTSL1 ADORA1 AOC2 APOBEC3F ARHGEF15 ART3 ASGR2 ASIC2 ASPSCR1 ATP10A AURKB BCL2L10 CA10 CAMKK1 CARNMT1 CCT6B CCZ1 CD1D CD300A CD7 CEL CHD3 CHRNE CLIC4 CNOT6L CPLX4 CXXC4 DHCR24 DHRS7C DNAJA1 DRICH1 DSCAM DVL2 DYNLL2 EEPD1 EFNB3 EHD4 EIF5A FAM184B FANCC FBXL14 FGF20 FOXL1 FSTL5 GBGT1 GLIS3 GOLGA6L2 GP1BA GPR171 GSTT1 GUCY2D HAMP HAP1 HIC1 HOXB4 HSPB9 HTR1D IFI30 IRAG1 JMJD6 KCNJ2 KIF7 KLHL11 KRT23 KRT40 LGALS4 LLGL2 LMX1A LPO MLLT6 MYO18A NBR1 NEK1 NLE1 NOTUM NPY5R NR3C2 OMG PAQR5 PI4KA PIGO PIGW PIK3R5 PLA2G4A PLEKHH3 PRRX1 PYY RAP1GAP2 RASD2 RNF167 RPS26 SCIMP SECTM1 SERPINF1 SGSH SLAIN2 SLC24A2 SLC25A1 SLC39A11 SLC47A1 SLC71A2 SPACA3 SPAG1 SRCIN1 ST6GALNAC2 ST6GALNAC3 TAMALIN TBC1D2B TBX2 TEX14 TIGD5 TIMM10 TLCD3A TLL1 TMEM220 TMEM256 TMEM38B TMEM92 TMPPE TMPRSS3 TNFSF12 TRARG1 TRIM61 TSEN34 TSPAN11 TSPEAR TSPOAP1 TSR1 TSTD1 USP43 VN1R2 WBP2NL WNK4 WNT4 XYLT2 ZFYVE19 ZNF490 ZNF787 ZNHIT3 ZSWIM7

Column: mmc6.xlsx-RPC13-Gene
Genes (108): ACAP1 ADA2 ARHGAP24 ARL17B ATG10 ATP5ME CARD14 CAVIN1 CBX4 CCDC40 CDK5R1 CFAP210 CHRNA1 COPRS COX6B2 CPEB1 CRB2 DCAF16 DGKB DLG4 DNAJA1 DNAJC15 DVL2 EIF5A EPB41L4B EPS8L1 FAM184B FAM222A FBXL20 FBXW2 FGF1 FOXC1 GDPD3 GLIS3 GP1BA GPR39 HCRT HLA-DMA HSD17B1 HTATIP2 HTRA3 IAPP IFITM2 IFITM3 IFT38 INTS2 ITM2C KCNAB3 KCNH6 KLF4 KLHL1 LTC4S MEIOC MIX23 MYO15B NPTX1 NUP153 OXLD1 PCP4 PDE8B PDLIM5 PFAS PGM5 PLIN5 PLPP7 PSMD12 PTCH1 QRICH2 RELB RGS9 RPS26 RWDD2B SEC14L2 SH3RF2 SHANK3 SIN3B SIRAL2 SLC16A6 SLC31A2 SLC7A4 SLFN12 SLIT3 SMDT1 SPTAN1 SQOR SRR SYCE3 TCAP TIMM10 TLX3 TMEM100 TMEM102 TMEM141 TMEM38B TRIM2 TRPC3 TTYH2 UBA6 UBASH3B UGT3A2 UNC5A UVRAG VAMP2 ZDHHC11 ZNF232 ZNF483 ZNF74 ZNF765

Column: mmc6.xlsx-RPC13-GeneName
Genes (112): ACAP1 ADA2 ARHGAP23 ARHGAP24 ARL17B ATG10 ATP5ME CARD14 CAVIN1 CBX4 CCDC40 CDK5R1 CFAP210 CHRNA1 COPRS COX6B2 CPEB1 CRB2 DCAF16 DGKB DLG4 DNAJA1 DNAJC15 DVL2 EIF5A EPB41L4B EPS8L1 FAM184B FAM222A FBXL20 FBXW2 FGF1 FOXC1 GDPD3 GLIS3 GP1BA GPR39 GSTT1 HCRT HLA-DMA HNF1B HSD17B1 HTATIP2 HTRA3 IAPP IFITM2 IFITM3 IFT38 INTS2 ITM2C KCNAB3 KCNH6 KLF4 KLHL1 LTC4S MEIOC MIX23 MYO15B NPTX1 NUP153 OXLD1 PCP4 PDE8B PDLIM5 PFAS PGBDF PGM5 PLIN5 PLPP7 PSMD12 PTCH1 QRICH2 RELB RGS9 RPS26 RWDD2B SEC14L2 SH3RF2 SHANK3 SIN3B SIRAL2 SLC16A6 SLC31A2 SLC7A4 SLFN12 SLIT3 SMDT1 SPTAN1 SQOR SRR SYCE3 TCAP TIMM10 TLX3 TMEM100 TMEM102 TMEM141 TMEM38B TRIM2 TRPC3 TTYH2 UBA6 UBASH3B UGT3A2 UNC5A UVRAG VAMP2 ZDHHC11 ZNF232 ZNF483 ZNF74 ZNF765

Column: mmc6.xlsx-RPC14-Gene
Genes (34): ACSS1 ADCY1 ASB13 ATP5ME CEBPG CNTROB CPAMD8 DENND4C EIF5A FAM184B GUF1 HACD1 HEXD HMOX1 IFFO1 IFITM3 JAM3 NTRK1 PLIN5 PPM1F RPS26 RTN2 SEPTIN7 SLC10A7 SLC29A4 SLC7A11 SMDT1 SPTBN4 TBC1D22A TOP3B UCHL1 XRRA1 ZC3HAV1 ZCCHC4

Column: mmc6.xlsx-RPC14-GeneName
Genes (35): ACSS1 ADCY1 ASB13 ATP5ME CEBPG CNTROB CPAMD8 DENND4C EIF5A FAM184B GSTT1 GUF1 HACD1 HEXD HMOX1 IFFO1 IFITM3 JAM3 NTRK1 PLIN5 PPM1F RPS26 RTN2 SEPTIN7 SLC10A7 SLC29A4 SLC7A11 SMDT1 SPTBN4 TBC1D22A TOP3B UCHL1 XRRA1 ZC3HAV1 ZCCHC4

Column: mmc6.xlsx-RPC15-Gene
Genes (142): ABI3 ABRACL ACADVL ADAM33 ADPRM AFMID AIPL1 AP5S1 APOBEC3F ARFGEF1 ARHGAP8 ASGR2 ASIC2 ASPA ASPNAT BARD1 BCAS1 BFSP1 C17orf107 C22orf15 CAMKK1 CANT1 CAPRIN2 CCDC144A CCDC40 CCDC92 CD7 CDCA7 CDK19 CEP112 CEP95 CMTM8 CYP4V2 DEPDC5 DLX3 DMP1 DOK7 DUSP3 DYNC1I1 EIF5A EPAS1 EWSR1 EZH1 FAM124B FAM171A2 FAM184B FAM47E FARP2 FNDC1 GALNT3 GCGR GLB1L GNB1L GP6 GRM7 GRPEL1 H2AC6 HLA-C HLA-F HOPX HS3ST3A1 HSPA12B IL1B INPP5K ITGA2B ITGB6 KAT7 KCTD2 KLHL11 KLHL41 KRT15 KRT28 KRT86 L3MBTL3 LAMP5 LGI2 LHCGR LPO LY6D LY6G5B MAK MEIOC MEIS1 MOV10L1 MRPL58 MSR1 MYBPC1 MYH9 MYO1D NEK9 NHERF1 NPAS2 NPB NXPH3 PER1 PLD6 PNPO PRPF8 PSME4 PVALEF RBM47 RFNG RHOH RNF157 RNF213 RNF222 RPS26 S100A2 SEC14L1 SH2D4A SIRAL2 SLC13A2 SLC16A6 SLC25A19 SLC38A10 SLC44A4 SLC4A11 SLFN13 SMARCAD1 SMDT1 SPINK2 STEAP3 STX7 SYTL3 TBP TIMM10 TMC6 TMEM119 TMEM235 TOP2A TP73 TPH2 TRARG1 TSPAN8 UBA6 UBE3B USP6 VEGFC VMA12 VPREB3 XKR6 ZBTB11

Column: mmc6.xlsx-RPC15-GeneName
Genes (148): ABI3 ABRACL ACADVL ADAM33 ADPRM AFMID AIPL1 AP5S1 APOBEC3F ARFGEF1 ARHGAP8 ASGR2 ASIC2 ASPA ASPNAT BARD1 BCAS1 BFSP1 C17orf107 C22orf15 CAMKK1 CANT1 CAPRIN2 CCDC144A CCDC40 CCDC92 CCL18 CCL5 CD7 CDCA7 CDK19 CEP112 CEP95 CMTM8 CYP4V2 DEPDC5 DLX3 DMP1 DOK7 DUSP3 DYNC1I1 EIF5A EPAS1 EWSR1 EZH1 FAM124B FAM171A2 FAM184B FAM47E FARP2 FNDC1 GALNT3 GCGR GLB1L GNB1L GP6 GRM7 GRPEL1 GSTT1 H2AC6 H3C3 HLA-C HLA-F HOPX HS3ST3A1 HSPA12B IL1B INPP5K ITGA2B ITGB6 KAT7 KCTD2 KLHL11 KLHL41 KRT15 KRT28 KRT86 L3MBTL3 LAMP5 LGI2 LHCGR LPO LY6D LY6G5B MAK MEIOC MEIS1 MOV10L1 MRM1 MRPL45 MRPL58 MSR1 MYBPC1 MYH9 MYO1D NEK9 NHERF1 NPAS2 NPB NXPH3 PER1 PLD6 PNPO PRPF8 PSME4 PVALEF RBM47 RFNG RHOH RNF157 RNF213 RNF222 RPS26 S100A2 SEC14L1 SH2D4A SIRAL2 SLC13A2 SLC16A6 SLC25A19 SLC38A10 SLC44A4 SLC4A11 SLFN13 SMARCAD1 SMDT1 SPINK2 STEAP3 STX7 SYTL3 TBP TIMM10 TMC6 TMEM119 TMEM235 TOP2A TP73 TPH2 TRARG1 TSPAN8 UBA6 UBE3B USP6 VEGFC VMA12 VPREB3 XKR6 ZBTB11

Column: mmc7.xlsx-Table_S9-gene
Caption: had an eQTL observed in two or more cell types (Figures 3B and 3C; **Table S9**)  Table S9. Pairwise conditioning analysis of eSNPs in common eQTL, related to Figure 3eGenes identified in initial round of cis-eQTL mapping were selected for conditioning if they had an eQTL in more than one cell type and were associated with more than one eSNP. eSNPs were first tested for independence, followed by allelic change after conditioning
Genes (443): AANAT ABCA8 ABHD10 ACADVL ACKR3 ACOX1 ACSF2 ADA2 ADAM8 ADAP2 ADORA2B AFAP1 AIPL1 ALDH7A1 AMOTL1 ANKRD37 ANXA5 AOC2 APOBEC3F ARHGAP24 ARHGAP27 ARHGAP8 ARL16 ARL17B ARL4A ASB13 ASB16 ASGR1 ASGR2 ASIC2 ASPA ASPNAT ASPSCR1 ATP5ME AURKB BACH2 BARD1 BOD1L1 BTBD9 C17orf107 C17orf67 C17orf75 C1QBP C22orf15 CACNG7 CAMKK1 CAMTA2 CARD14 CBX8 CCDC40 CCDC57 CCDC66 CCL2 CCR7 CCT6B CCZ1 CCZ1B CD1D CD300A CD7 CDK5R1 CDKAL1 CDKN2AIP CEL CEP112 CEP135 CEP295NL CFAP210 CFAP95 CFAP97 CHRNB1 CHRNE CIMAP1B CNOT6L COG1 COL15A1 COL1A1 COX11 CRB2 CREBL2 CRLF1 CXCL11 CXCL16 CYP2U1 CYSRT1 CYTH1 DAZAP2 DCLRE1C DCST2 DDIT4L DDTL DEPDC5 DGKB DHDH DHX58 DLX3 DMRTA1 DNAJA1 DOK7 DRC8 DSCAM DVL2 DYNC1I1 DYNLL2 EFHB EGFL7 EIF5A ELP5 ENDOV ENGASE ESR2 EXOC3 EYA3 FAM171A2 FAM184B FAM209B FAM20A FAM241A FAM47E FBF1 FBXL14 FBXL20 FEZ2 FN3K FOXC1 FOXK2 FOXRED1 FRA10AC1 FRAS1 FRS2 G3BP2 GALR2 GATM GCAT GCGR GLIPR2 GLIS3 GLT1D1 GLTP GNB1L GP1BA GPLD1 GPR171 GPR39 GPSM3 GRK4 GTF2H4 GTPBP1 GUCY2D H3-3B HASPIN HBS1L HCRT HDHD3 HELT HEXD HIC1 HLA-A HLA-C HLA-DMA HLA-DPB1 HLA-DQB1 HLA-DRB1 HOXB2 HOXB4 HOXB9 HPS6 HS3ST3A1 HSD17B12 HSPA1A HSPA1B HTT IAPP IFITM2 IFITM3 IGSF10 IL18BP INTS2 IRAK3 ITGB6 KANK4 KCNH4 KCNJ2 KCNV2 KLHDC10 KLHL11 KNOP1 KRABD2 KRT15 KRT16 KRT222 KRT23 KRT33B KYAT3 LAMB1 LASP1NB LIAT1 LLGL1 LLGL2 LMTK1 LOC124902694 LRAT LRPAP1 LRRC37A LRRC37A2 LRRC69 LRRIQ3 LRTM1 LY6G5C MAMDC4 MEIOC MGAT4D MGMT MGST3 MIDEAS MIX23 MOV10L1 MPHOSPH6 MPP3 MRPL10 MRPL39 MRPL43 MRPL58 MYADML2 MYBBP1A MYH3 MYO15B MYO1D NACA2 NAPRT NBPF3 NEU3 NLE1 NMRAL1 NOL11 NOMO1 NOTUM NPB NPLOC4 NPTX1 NPY5R NQO2 NRF1 NSG1 NT5C3B NTN1 NUDT14 NUDT2 NXPH1 OMG P2RX5 P4HA3 PACC1 PARVB PDHB PDZD8 PER1 PFAS PHF5A PHYH PI4KA PIGO PLIN5 PLXDC1 PNRC2 POMZP3 PPIL3 PPM1F PPP1R9B PPP2R2C PRKCA PRPF8 PSMD12 PTCH1 PTPRD PTPRO PVALEF PYY QDPR QRICH2 RAB11FIP4 RAB37 RAI1 RALGPS1 RAP1GAP2 RBFOX3 RBIS RBM23 REEP6 RHBDF2 RHOH RILP RNF157 RNF167 RNF168 RNF213 RPL19 RPS10 RPS18 RPS26 RRP7A RTCB RTL10 RWDD2B SAPCD2 SAR1A SARDH SCARF1 SCIMP SCPEP1 SCRN2 SEC14L1 SEC14L2 SEPTIN2 SERHL2 SERPINF1 SGCA SGSH SGSM2 SHANK3 SHBG SHISA6 SIRAL2 SLC13A2 SLC16A4 SLC16A6 SLC1A1 SLC25A1 SLC25A19 SLC25A51 SLC29A4 SLC31A2 SLC35G6 SLC38A10 SLC39A11 SLC4A11 SLC5A10 SLFN12 SLFN13 SMDT1 SMG6 SMIM43 SMYD4 SOCS3 SOD3 SOHLH2 SPACA3 SPARCL1 SPATA13 SPATC1L SPINK2 SPNS2 SPRYD3 SPSB2 SRA1 SRP68 SRR SRSF10 STAC2 STEAP1 STK32B SULF2 SURF1 SYCE1L SYNC SYT13 TADA2B TBC1D22A TBC1D9 TBX3 TCAP TCERG1L TEKT2 TEX14 TIGD4 TIMM10 TIMP2 TK1 TLCD3A TLK1 TM4SF1 TMEM102 TMEM130 TMEM132E TMEM141 TMEM176B TMEM220 TMEM235 TMEM38B TMEM80 TMEM9 TMOD2 TNK1 TRAPPC4 TRARG1 TRIM23 TRIM47 TRIM61 TRIM68 TRIML2 TRPV3 TSPAN11 TSPAN2 TSPOAP1 TSTD1 TUBGCP4 TULP4 TVP23C-CDRT4 UBA6 UBALD2 UBB UBE3B UNC13D UPK3A USP18 USP43 USP6 UVSSA VAMP2 VAMP4 VAT1 VCL VEGFC VPREB3 WDR81 WFS1 XRRA1 XYLT2 YBEY ZBTB4 ZCCHC4 ZNF141 ZNF18 ZNF232 ZNF286A ZNF516 ZNF587 ZNF593 ZNF652 ZNF830 ZNF880 ZP3 ZSWIM7

Column: mmc7.xlsx-Table_S9-gene_name
Genes (454): AANAT ABCA8 ABHD10 ACADVL ACKR3 ACOX1 ACSF2 ADA2 ADAM8 ADAP2 ADORA2B AFAP1 AIPL1 ALDH7A1 AMOTL1 ANKRD37 ANXA5 AOC2 APOBEC3F ARHGAP23 ARHGAP24 ARHGAP27 ARHGAP8 ARL16 ARL17B ARL4A ASB13 ASB16 ASGR1 ASGR2 ASIC2 ASPA ASPNAT ASPSCR1 ATP5ME AURKB BACH2 BARD1 BOD1L1 BTBD9 C17orf107 C17orf67 C17orf75 C17orf78 C1QBP C22orf15 CACNG7 CAMKK1 CAMTA2 CARD14 CBX8 CCDC163 CCDC40 CCDC57 CCDC66 CCL18 CCL2 CCL5 CCR7 CCT6B CCZ1 CCZ1B CD1D CD300A CD7 CDK5R1 CDKAL1 CDKN2AIP CEL CEP112 CEP135 CFAP210 CFAP95 CFAP97 CHRNB1 CHRNE CIMAP1B CNOT6L COG1 COL15A1 COL1A1 COX11 CRB2 CREBL2 CRLF1 CXCL11 CXCL16 CYP2U1 CYSRT1 CYTH1 DAZAP2 DCLRE1C DCST2 DDIT4L DDTL DDX52 DEPDC5 DGKB DHDH DHX58 DLX3 DMRTA1 DNAJA1 DOK7 DRC8 DRICH1 DSCAM DVL2 DYNC1I1 DYNLL2 EFHB EGFL7 EIF5A ELP5 ENDOV ENGASE ESR2 EXOC3 EYA3 FAM171A2 FAM184B FAM209B FAM20A FAM241A FAM47E FBF1 FBXL14 FBXL20 FEZ2 FN3K FOXC1 FOXK2 FOXRED1 FRA10AC1 FRAS1 FRS2 G3BP2 GALR2 GATM GCAT GCGR GLIPR2 GLIS3 GLT1D1 GLTP GNB1L GP1BA GPLD1 GPR171 GPR39 GPSM3 GRK4 GSTT1 GTF2H4 GTPBP1 GUCY2D H3-3B HASPIN HBS1L HCRT HDHD3 HELT HEXD HIC1 HLA-A HLA-C HLA-DMA HLA-DPB1 HLA-DQB1 HLA-DRB1 HNF1B HOXB2 HOXB4 HOXB9 HPS6 HS3ST3A1 HSD17B12 HSPA1A HSPA1B HTT IAPP IFITM2 IFITM3 IGSF10 IL18BP INTS2 IRAK3 ITGB6 KANK4 KCNH4 KCNJ2 KCNV2 KLHDC10 KLHL11 KNOP1 KRABD2 KRT15 KRT16 KRT23 KRT33B KYAT3 LAMB1 LASP1NB LIAT1 LLGL1 LLGL2 LMTK1 LRAT LRPAP1 LRRC37A LRRC37A2 LRRC69 LRRIQ3 LRTM1 LY6G5C MAMDC4 MEIOC MGMT MGST3 MIDEAS MIX23 MMP28 MOV10L1 MPHOSPH6 MPP3 MRPL10 MRPL39 MRPL43 MRPL45 MRPL58 MYADML2 MYBBP1A MYH3 MYO15B MYO1D NACA2 NAPRT NBPF3 NCBP3 NEU3 NLE1 NMRAL1 NOL11 NOMO1 NOTUM NPB NPLOC4 NPTX1 NPY5R NQO2 NRF1 NSG1 NT5C3B NTN1 NUDT14 NUDT2 NXPH1 OMG P2RX5 P4HA3 PACC1 PARVB PDHB PDZD8 PER1 PFAS PGBDF PHF5A PHYH PI4KA PIGO PLIN5 PLXDC1 PNRC2 POMZP3 PPIL3 PPM1F PPP1R9B PPP2R2C PRKCA PRPF8 PSMD12 PTCH1 PTPRD PTPRO PVALEF PYY QDPR QRICH2 RAB11FIP4 RAB37 RAI1 RALGPS1 RAP1GAP2 RBFOX3 RBIS RBM23 RCC1L REEP6 RHBDF2 RHOH RILP RNF157 RNF167 RNF168 RNF213 RPL19 RPS10 RPS18 RPS26 RRP7A RTCB RTL10 RWDD2B SAPCD2 SAR1A SARDH SCARF1 SCIMP SCPEP1 SCRN2 SEC14L1 SEC14L2 SERHL2 SERPINF1 SGCA SGSH SGSM2 SHANK3 SHBG SHISA6 SIRAL2 SLC13A2 SLC16A4 SLC16A6 SLC1A1 SLC25A1 SLC25A19 SLC25A51 SLC29A4 SLC31A2 SLC35G6 SLC38A10 SLC39A11 SLC4A11 SLC5A10 SLFN12 SLFN13 SMDT1 SMG6 SMIM43 SMYD4 SOCS3 SOD3 SOHLH2 SPACA3 SPARCL1 SPATA13 SPATC1L SPINK2 SPNS2 SPRYD3 SPSB2 SRA1 SRCIN1 SRP68 SRR SRSF10 STAC2 STEAP1 STK32B SULF2 SURF1 SYCE1L SYNC SYT13 TADA2B TBC1D22A TBC1D9 TBX3 TCAP TCERG1L TEKT2 TEX14 TIGD4 TIMM10 TIMP2 TK1 TLCD3A TLK1 TM4SF1 TMEM102 TMEM130 TMEM132E TMEM141 TMEM176B TMEM220 TMEM235 TMEM38B TMEM80 TMEM9 TMOD2 TNK1 TRAPPC4 TRARG1 TRIM23 TRIM47 TRIM61 TRIM68 TRIML2 TRPV3 TSPAN11 TSPAN2 TSPOAP1 TSTD1 TUBGCP4 TULP4 TVP23C-CDRT4 UBA6 UBALD2 UBB UBE3B UNC13D UPK3A USP18 USP43 USP6 UVSSA VAMP2 VAMP4 VAT1 VCL VEGFC VPREB3 WDR81 WFS1 XRRA1 XYLT2 YBEY ZBTB4 ZCCHC4 ZNF141 ZNF18 ZNF232 ZNF286A ZNF516 ZNF587 ZNF593 ZNF652 ZNF830 ZNF880 ZNHIT3 ZP3 ZSWIM7
